Source: Rummagene, which extracts columns of genes from supplementary tables. Genes are given as human symbols even where the study used another organism, and not in the table's order.

Genes (47): GPIHBP1, HADHA, MYL3, DSC2, LMNA, KCNQ1, DPP6, DSP, FXN, CRYAB, FBN2, EMD, FKRP, DSG2, FHL2, CSRP3, HFE, CALR3, DTNA, PLN, EYA4, MYH6, RYR2, DES, HRAS, EFEMP2, GATAD1, HCN4, HSPB8, GAA, FHL1, DNAJC19, GJA5, ACTN2, FKTN, DOLK, MYPN, GCKR, ANKRD1, CAV3, GPD1L, CTF1, FBN1, ELN, DMD, GLA, CACNA2D1
Column: EHF2-12-4419-s001.docx-0-96_associated_genes

Genes (43): JUP, MYL2, MYL3, LMNA, LMF1, KCNE3, MYH11, GJA1, KCNA5, FGF12, PLN, KRAS, RYR2, MYPN, MYH7, KCNE2, LAMA4, CAVIN4, KCNJ2, MIB1, MAP2K2, KCNJ5, KCNH2, LAMP2, LAMA2, KCNJ8, LDLR, GPD1L, KLF10, KCND3, ILK, MYBPC3, LPL, LDLRAP1, JAG1, LTBP2, LDB3, KCNQ1, HSPB7, JPH2, MYH6, MAP2K1, KCNE1
Column: EHF2-12-4419-s001.docx-0-96_associated_genes_1

Genes (47): TRPM7, LAMP2, MYBPC3, LAMA4, KCND3, JPH2, TBX5, KCNE2, TNNI3, MYH11, LMF1, SNTA1, KCNJ2, HSPB7, LDLR, LDB3, SCN5A, KCNJ5, JUP, KCNE3, LDLRAP1, GPD1L, CAVIN4, LTBP2, TPM1, MIB1, KCNQ1, MYH6, SCN2B, GJA1, LMNA, MYH7, MAP2K2, JAG1, MAP2K1, FGF12, LPL, KCNH2, TMEM43, KLF10, ILK, KRAS, KCNA5, MYL2, KCNE1, KCNJ8, LAMA2
Column: EHF2-12-4419-s001.docx-0-96_associated_genes_2

Genes (48): KCNE1, KCNE2, MYH6, MYOZ2, MIB1, DSG2, PSEN2, NEXN, ILK, KCNA5, KRAS, KCNQ1, LAMP2, JPH2, JUP, KCNJ2, LDLRAP1, KCNJ5, LAMA4, CASQ2, MYH11, CSRP3, SCN1B, LMF1, JAG1, ACTC1, MAP2K2, ANK2, KCNE3, LAMA2, KCND3, KCNJ8, LPL, KLF10, LMNA, MAP2K1, DNM1L, KCNH2, LTBP2, LDLR, CAVIN4, PKP2, MYH7, CACNA1C, MYL2, CALM1, MYBPC3, LDB3
Column: EHF2-12-4419-s001.docx-0-

Genes (47): RBM20, MYLK, SELENON, SCN5A, PKP2, SCN1B, LDB3, KCNE1, NODAL, MYBPC3, SGCB, RANGRF, PRKAG2, SCN3B, EYA4, SCO2, PSEN2, PDLIM3, NKX2-5, RYR2, HEY2, GJD4, PRKAR1A, SALL4, RYR1, PCSK9, RAF1, GATA6, NOTCH1, NRAS, PLN, SCN2B, PTPN11, NEXN, KCNJ5, MYLK2, MYL2, JUP, MYPN, MYL3, SDHA, NPPA, SCN4B, KCNE5, PRDM16, MYO6, MYOZ2
Column: EHF2-12-4419-s001.docx-0-1

Genes (45): TXNRD2, EYA4, TRDN, HEY2, SCN4B, SHOC2, SGCD, SLMAP, ZBTB17, SNTA1, KCNE1, SOS1, TNNC1, ZHX3, VCL, GJD4, TTR, TGFBR2, TTN, TNNI3, KCNE5, ZIC3, SLC25A4, TBX3, SLC2A10, TRIM63, TGFB2, TMPO, TNNT2, KCNJ5, GATA6, SREBF2, TBX5, TPM1, TP63, TGFBR1, SMAD3, TBX20, JUP, TCAP, SGCG, TMEM43, SMAD4, TRPM4, TGFB3
Column: EHF2-12-4419-s001.docx-0-2

Genes (45): CETP, COX15, CACNA1C, CACNA2D1, COL3A1, MYH7, ACTA1, DSC2, ABCC9, APOA4, AKAP9, CRELD1, NEBL, ACTC1, APOA5, ACTN2, BRAF, ANK2, BAG3, CREB3L3, COL5A1, DLG1, CASQ2, RANGRF, PSEN1, CACNB2, ACTA2, ABCG5, CBS, ALMS1, ANKRD1, CBL, APOB, APOE, NOS1AP, CCN2, COL5A2, MYLK2, CAV3, APOC2, CALR3, CALM1, LAMA4, SCN10A, ABCG8
Column: EHF2-12-4419-s001.docx-0-ABCC9

Genes (49): GATA5, APOA4, APOC2, ACTC1, ANKRD1, CBL, ABCG5, GJA5, BAG3, KCNJ2, LAMA4, ACTA1, RANGRF, COX15, CAV3, ACTA2, APOE, SCN10A, COL5A1, NOS1AP, ABCG8, ACTN2, BRAF, ALMS1, CASQ2, CALM1, COL5A2, CACNA1C, KCNE3, CETP, HCN4, APOB, CACNB2, ABCC9, CREB3L3, PSEN1, NEBL, ANK2, CACNA2D1, AKAP9, MYLK2, KCND3, JPH2, CBS, CRELD1, CALR3, COL3A1, MYH7, APOA5
Column: EHF2-12-4419-s001.docx-0-DTNA

Genes (48): DSC2, KCNJ2, HSPB8, FHL1, HFE, HCN4, TMPO, TNNT2, TTN, ABCC8, HADHA, DTNA, KCNE3, FKRP, TRDN, FKTN, EFEMP2, DOLK, DSG2, DPP6, EYA4, CSRP3, GPD1L, SCN3B, DSP, GLA, GCKR, SGCD, HRAS, GPIHBP1, GATA5, EMD, FBN1, KCND3, TCAP, FBN2, DNAJC19, GJA5, GATAD1, JPH2, CTF1, FHL2, FXN, DMD, ELN, CRYAB, GAA, DES
Column: EHF2-12-4419-s001.docx-0-DTNA_1

Paper: PMC12719808
